Source: Rummagene, which extracts columns of genes from supplementary tables. Genes are given as human symbols even where the study used another organism, and not in the table's order.

Genes (18): ADGRL3, KLF5, MSI2, DTWD2, HLA-B, AUTS2, BUB3, ADK, SMYD3, MSX1, ZDHHC2, GABRB2, UNC5D, WNT4, BLID, VWF, ARMH4, ETV1
Column: pgen.1000660.s001.xls-Supple-Unnamed_6
Caption: chromosomal regions with P-value adjusted by GC being smaller than 10−4 (Figure 1 and **Table S1**)  Summary results for the 29 SNPs significant at the P<10−4 level after population stratification adjustment in the first stage of the genome-wide association analysis.(0.06 MB XLS)  Click here for additional data file

Paper: PMC2735651
